Paper: PMC11390525
Source: Rummagene, which extracts columns of genes from supplementary tables. Genes are given as human symbols even where the study used another organism, and not in the table's order.

Column: fendo-15-1423898.nxml-Table_1-Gene
Genes (33): ANOS1 AXL CCDC141 CHD7 DCC DMXL2 FEZF1 FGFR1 FLRT3 GNRH1 GNRHR HESX1 KL KLB LEPR LHX3 NR0B1 OTUD4 PCSK1 PNPLA6 POLR3B PROK2 PROKR2 PROP1 RAB3GAP1 RAB3GAP2 SEMA3A SEMA3E SOX2 SPRY4 SRA1 TACR3 WDR11
